Paper: PMC9621121
Gene lists read by software from the paper's tables and supplementary files (Rummagene). Names were converted to human gene symbols, whatever the organism studied; row order is not kept.

Column: fpsyg-13-978274.nxml--Variable
Caption: of core variables were conducted using SPSS 20.0 and the results are presented in **Table 4**  Descriptive statistics and correlation analysis of variablesEAESMPPTGEOBSSEDESP
Genes (5): F2, GP1BA, PPP1CB, SPESP1, STS
